Paper: PMC3329753
Source: Rummagene, which extracts columns of genes from supplementary tables. Genes are given as human symbols even where the study used another organism, and not in the table's order.

Column: v1.xml-Table_1-TargetGene
Genes (6): COL1A1, HIC2, IGF2BP1, MEIS3, SMARCAD1, TGFBR1
